Paper: PMC12905848
Gene lists read by software from the paper's tables and supplementary files (Rummagene). Names were converted to human gene symbols, whatever the organism studied; row order is not kept.

Column: 12935_2026_4184_MOESM1_ESM.docx-0-Gene_name
Genes (5): VIM, GAPDH, KRT18, FN1, CDH1

Column: 12935_2026_4184_MOESM1_ESM.docx-1-Gene_Symbol
Genes (88): FZD7, ACTB, SNAI2, WNT5A, ERBB3, TGFB1, ILK, GSC, DSC2, KRT19, NODAL, BMP1, SERPINE1, TWIST1, B2M, NOTCH1, GSK3B, MST1R, RAC1, ESR1, TIMP1, TGFB2, TMEFF1, EGFR, WNT11, BMP2, OCLN, TFPI2, TCF4, WNT5B, ZEB2, CDH1, PTP4A1, MAP1B, FGFBP1, SNAI1, NUDT13, TCF3, IL1RN, IGFBP4, COL3A1, MMP9, GNG11, SOX10, ITGAV, PLEK2, VCAN, PDGFRB, RPLP0, SPP1, GAPDH, BMP7, VPS13A, CALD1, STEAP1, CAV2, AKT1, RGS2, PTK2, MMP2, SPARC, JAG1, FN1, CTNNB1, ITGA5, MMP3, ZEB1, SMAD2, CDH2, ITGB1, HPRT1, SNAI3, DSP, STAT3, COL1A2, FOXC2, AHNAK, KRT14, VIM, TGFB3, COL5A2, F11R, DESI1, KRT7, CAMK2N1, TSPAN13, MSN, TMEM132A
